Paper: PMC4296288
Gene lists read by software from the paper's tables and supplementary files (Rummagene). Names were converted to human gene symbols, whatever the organism studied; row order is not kept.

Column: srep07820.nxml--Gene
Caption: Mix (Applied Biosystems, Foster City, CA). Sequences of primer pairs used were listed in **Table 1**  Sequence of primers used in PCR amplificationcGASDDX41p204AIM2DAISTINGMx1ISG15IFIT1IFIT2IFIT3
Genes (8): AIM2, DDX41, IFIT1, IFIT2, IFIT3, ISG15, STING1, ZBP1
